Gene lists read by software from the paper's tables and supplementary files (Rummagene). Names were converted to human gene symbols, whatever the organism studied; row order is not kept.

Genes (465): A1BG, AAR2, AASS, ABT1, ACAA1, ADD2, AHCTF1, AIMP1, AIMP2, ALYREF, ANK3, ANXA2, AP2B1, AP2S1, AP3B1, AP3S1, APMAP, APOB, AQR, ARCN1, ARF4, ASCC1, ASF1A, ASF1B, ATP5ME, ATP5PD, AURKAIP1, AVEN, BAG2, BAG3, BANF1, BAZ1B, BCAS2, BCCIP, BHMT, BTF3, BUB3, BUD31, C1QBP, CASK, CBX1, CBX3, CBX8, CCAR1, CCDC88C, CD2AP, CD44, CD70, CDC27, CDC40, CDIPT, CDK12, CETN2, CHD4, CIAO2B, CLGN, CLPP, CMC1, CNN2, COPB2, COPE, COPG2, CPSF7, CPT1A, CSE1L, CSN2, CSNK2B, CUL2, CWC15, DCD, DDB1, DDX1, DDX17, DDX18, DDX23, DDX27, DDX28, DDX46, DDX47, DDX50, DDX55, DDX56, DDX6, DECR1, DFFA, DHX15, DHX30, DHX8, DIDO1, DNMT1, DPM1, DPY30, DR1, DRG1, EAPP, EBNA1BP2, ECD, EEF1D, EHD1, EIF2A, EIF3A, EIF3E, EIF3G, EIF3J, EIF3K, EIF3M, ELAVL1, ELOA, ELOB, ELOC, ELP4, ELP5, EMD, EMG1, ERI1, EWSR1, EXOC8, FBXW12, FGF2, FKBP8, FOSL1, FRG1, FUBP3, FYTTD1, G3BP1, GAR1, GCC2, GDF15, GET4, GGT7, GLIPR2, GLRX5, GLYR1, GNL3, GPX1, GPX4, GRSF1, GRWD1, GTPBP4, H1-0, H1-10, H2AX, HACD3, HADHA, HAT1, HBS1L, HEPH, HIPK1, HLA-A, HMGA1, HMGB1, HMGB2, HMGN2, HMGN4, HNRNPL, HPSE, HSD17B10, HYPK, IGBP1, IGFL1, ILF2, ITPR3, JUN, KCMF1, KHSRP, KIF5A, KMT2D, KNOP1, KRI1, KRR1, KTN1, LACTB, LARP1, LARP7, LDLR, LEO1, LIMS1, LLPH, LSG1, LSM1, LSM12, LSM2, LSM3, LSM4, LSM6, LSM7, MAK16, MAP2, MARK2, MBD3, MBD5, MBNL1, MCM5, MECP2, MFAP1, MGST3, MICOS13, MOGS, MOV10, MPHOSPH10, MRM1, MRM3, MRPL58, MRTO4, MSI2, MT-CYB, MTA2, MTDH, MTMR2, MTREX, MYEF2, NCBP2, NCDN, NCKAP1L, NCOA3, NEMF, NGDN, NHP2, NIP7, NKAP, NME1, NMT1, NOA1, NOB1, NOL7, NOP14, NOP16, NOP2, NOP9, NPY1R, NSA2, NSUN5, NUDT21, NUFIP2, NUMA1, NUSAP1, NXF1, NXT1, NXT2, OPA1, OS9, OSTC, P3H1, P3H3, P3H4, P4HA1, P4HB, PABPC4, PABPN1, PAF1, PAIP1, PANK1, PARK7, PARP1, PATL1, PBDC1, PCBP3, PCLAF, PCNA, PDE1C, PDIA3, PEAK1, PEG10, PEX19, PGAM5, PHB1, PHF5A, PLIN1, PNO1, POLDIP3, POLR1E, POLR1G, POLR2C, POMP, POP1, POP4, POP7, POTEE, PPIB, PPIE, PPIH, PPIL1, PPP1R12B, PRDX4, PROB1, PRPF3, PRPF31, PSIP1, PSMD1, PSMD3, PSMD4, PSMD6, PSMD7, PSMD8, PSME1, PSME2, PSME3, PSME4, PSMF1, PSMG1, PSMG2, PTBP3, PTCD3, PTN, PUF60, PURA, PWP1, PYM1, QKI, RAB13, RAC1, RACK1, RALY, RAN, RBM10, RBM15, RBM19, RBM22, RBM26, RBM28, RBM3, RBM34, RBM4, RBM42, RBM7, RBM8A, RBMS1, RCC1, RCC2, RCL1, REXO4, RFC2, RFC4, RFC5, RHOT1, RING1, RMDN3, RNPS1, RPF2, RPP30, RPP38, RPS19BP1, RRBP1, RRP15, RRP1B, RRP36, RRP7A, RRP8, RRS1, RSL24D1, RSU1, RTCA, RTCB, RTRAF, S100A6, SAFB, SAP18, SCAF8, SDF2, SELENOH, SF3A1, SF3A2, SF3A3, SF3B1, SF3B2, SF3B3, SF3B4, SF3B5, SF3B6, SFXN1, SKIC8, SKP1, SLBP, SLC25A10, SLIRP, SLIT2, SLTM, SMAD3, SMU1, SND1, SNIP1, SNRPA, SNRPD1, SNRPD2, SNRPD3, SNTB2, SNW1, SNX24, SON, SOX2, SPCS2, SPCS3, SRP19, SRP72, SRPK1, SRPK2, SRRM1, SRRM2, SRSF1, SRSF3, SRSF4, SRSF5, SRSF6, SRSF8, SRSF9, SSBP1, STAU2, STRAP, STRBP, STT3A, SULT2B1, SUPT6H, SURF4, SYF2, SYK, SYMPK, TAF15, TAF4, TBL3, TCAF1, TFAM, TFB1M, TIMM50, TMCO1, TNS3, TOMM40, TOP1, TP53, TRIM28, TRIO, TRIP12, TRMT1L, TRPT1, TSR1, TSSC4, TTC12, TXNL1, U2AF2, UBE3A, UBE3C, UBR4, UBXN1, UHRF2, UQCRH, UTP18, UTP23, UTP3, UTP4, VDAC2, VLDLR, VPS29, WBP11, WDR12, WDR43, WDR45, WDR45B, WDR5, WDR74, WDR82, XAB2, XPO1, XRCC6, XRN2, ZFP62, ZGPAT
Column: aging-15-205076-s001.xlsx-Unique_proteins-Unnamed_2
Caption: collected for LC-MS/MS analysis. The candidate proteins that interacted with CHPF are shown in **Supplementary Table 1**

Genes (780): A1BG, AAR2, AASS, ABT1, ACTL6A, ADD2, AHCTF1, AIMP1, AIMP2, ALAS1, ANK3, ANKRD12, ANKRD17, ANXA2, AP2B1, AP2S1, AP3B1, AP3S1, APMAP, APOB, APP, AQR, ARCN1, ARF4, ASCC1, ASF1A, ASF1B, ASS1, ATAD3A, ATP5F1A, ATP5F1B, ATP5ME, ATP5MF, ATP5MK, ATP5PD, ATP6V1B2, AURKAIP1, AVEN, B2M, BAG2, BAG3, BANF1, BAZ1B, BCCIP, BCKDHB, BHMT, BRIX1, BSG, BTF3, BUB3, BUD31, BYSL, C11orf98, C1QBP, C8orf33, CACYBP, CAMSAP2, CAPRIN1, CARS1, CBX1, CBX3, CBX8, CCAR1, CCDC12, CCDC124, CCDC137, CCDC85B, CCDC88C, CCT7, CD2AP, CD2BP2, CD44, CD70, CDC27, CDC40, CDIPT, CDK12, CETN2, CFAP20, CGGBP1, CHD4, CHLSN, CHPF, CHSY3, CIAO2B, CLEC16A, CLGN, CLPP, CMAS, CNN2, CNOT10, COPB2, COPE, COPG2, CORO1B, CPSF7, CPT1A, CSE1L, CSN1S1, CSN2, CSN3, CSNK1A1, CSNK1D, CSNK2B, CSTB, CT45A8, CTNND1, CTSD, CUL2, CWC15, CYC1, DAP3, DCAF13, DCD, DCLK1, DCTN3, DDB1, DDX1, DDX17, DDX18, DDX23, DDX27, DDX28, DDX46, DDX47, DDX50, DDX55, DDX56, DDX6, DECR1, DFFA, DHCR24, DHX15, DHX30, DHX8, DIDO1, DIMT1, DLGAP5, DNAJA3, DNAJB11, DNAJB6, DNAJC21, DNMT1, DNTTIP2, DPM1, DPY30, DPYSL2, DPYSL3, DR1, DRAP1, DRG1, DSTN, DYNLL1, DYNLL2, DYNLT1, EAPP, EBNA1BP2, ECD, EEF1A2, EEF1D, EEF1E1, EHD1, EIF1AX, EIF2A, EIF2S3, EIF3A, EIF3E, EIF3G, EIF3H, EIF3J, EIF3K, EIF3L, EIF3M, EIF4A2, EIF4B, EIF5, EIF5A, EIF5B, EIF6, ELAVL1, ELOA, ELOB, ELOC, ELOVL5, ELP4, ELP5, EMD, EMG1, ERI1, ETF1, EWSR1, EXOC8, EXOSC1, EXOSC10, EXOSC2, EXOSC3, EXOSC4, EXOSC5, EXOSC6, EXOSC8, EXOSC9, EZR, FAM111A, FAM120C, FAM32A, FARSA, FBL, FBXW12, FGF2, FKBP8, FOSL1, FRG1, FTSJ3, FUBP3, FYTTD1, G3BP1, GAD1, GADD45GIP1, GAPVD1, GAR1, GCC2, GDF15, GET4, GGT7, GLIPR2, GLRX5, GLYR1, GMPS, GNL2, GNL3, GPBP1L1, GPX1, GPX4, GRSF1, GRWD1, GTPBP1, GTPBP10, GTPBP4, H1-0, H1-10, H2AC11, H2AC18, H2BC11, H2BC18, H3-3A, H3C1, H3C15, HACD3, HADHA, HAT1, HBS1L, HDGFL3, HEPH, HIPK1, HLA-A, HMGA1, HMGB1, HMGB2, HMGN2, HMGN4, HNRNPA1, HNRNPH3, HNRNPL, HPSE, HRNR, HSD17B10, HSD17B12, HSD17B4, HSP90B1, HSPBP1, HTATSF1, HYPK, IFT172, IGBP1, IGFL1, IL13RA2, ILF2, ISY1, ITGA3, ITGB1BP1, ITPR3, JUN, KARS1, KCMF1, KHDRBS3, KHSRP, KIF5A, KMT2D, KNOP1, KPNA2, KPNA4, KRI1, KRR1, KTN1, LACTB, LARP1, LARP7, LDLR, LEO1, LIMS1, LLPH, LOC102724594, LPCAT1, LRRC47, LSG1, LSM1, LSM12, LSM14A, LSM14B, LSM2, LSM3, LSM4, LSM6, LSM7, LUC7L2, MAD1L1, MAK16, MAP2, MARK2, MBD3, MBD5, MBNL1, MCM5, MECP2, METAP2, METTL16, MFAP1, MGST3, MICOS13, MOGS, MORF4L1, MOV10, MPHOSPH10, MRM1, MRM3, MRPL12, MRPL13, MRPL14, MRPL16, MRPL18, MRPL19, MRPL21, MRPL22, MRPL23, MRPL27, MRPL28, MRPL3, MRPL38, MRPL4, MRPL41, MRPL44, MRPL45, MRPL46, MRPL47, MRPL48, MRPL49, MRPL50, MRPL52, MRPL54, MRPL55, MRPL58, MRPS10, MRPS11, MRPS17, MRPS18B, MRPS2, MRPS21, MRPS22, MRPS23, MRPS24, MRPS25, MRPS26, MRPS27, MRPS28, MRPS35, MRPS5, MRPS6, MRPS9, MRTO4, MS4A6E, MSI2, MTA2, MTDH, MTMR2, MTREX, MYEF2, NACA, NCAPG, NCBP2, NCDN, NCOA3, NDUFA10, NDUFA5, NDUFA6, NDUFB10, NDUFS2, NDUFS3, NDUFS6, NEMF, NF2, NGDN, NHP2, NHSL3, NIP7, NKAP, NME1, NMT1, NOA1, NOB1, NOL7, NOP14, NOP16, NOP2, NOP9, NPY1R, NSA2, NSUN5, NUDT21, NUFIP2, NUMA1, NUP210, NUSAP1, NXF1, NXT1, NXT2, OPA1, OR14K1, OS9, OSTC, OTOA, P3H1, P3H3, P3H4, P4HA1, P4HB, PABPC4, PABPN1, PAF1, PAIP1, PAK1IP1, PANK1, PARK7, PARP1, PATL1, PBDC1, PC, PCBP3, PCLAF, PCNA, PCYT1B, PDE1C, PDIA3, PEAK1, PEG10, PES1, PEX19, PFKP, PGAM5, PHB1, PHF5A, PIP5K1A, PLIN1, PLRG1, PNO1, POLDIP3, POLR1E, POLR1G, POLR2E, POLR2H, POMP, POP1, POP4, POP7, POTEE, PPAN, PPIB, PPIE, PPIH, PPIL1, PPP1R12B, PPP2CB, PRDX4, PRKCSH, PRKRA, PROB1, PRPF3, PRPF31, PRPF4, PRPF40A, PRRC2C, PRSS23, PSIP1, PSMA1, PSMA2, PSMA3, PSMA4, PSMA5, PSMA6, PSMA7, PSMB10, PSMB2, PSMB3, PSMB4, PSMB5, PSMB6, PSMB8, PSMB9, PSMC1, PSMC3, PSMC4, PSMC5, PSMC6, PSMD1, PSMD10, PSMD11, PSMD12, PSMD13, PSMD14, PSMD3, PSMD4, PSMD6, PSMD7, PSMD8, PSME1, PSME2, PSME3, PSME4, PSMF1, PSMG1, PSMG2, PTBP3, PTCD3, PTN, PUF60, PURA, PWP1, PYM1, QKI, RAB13, RAC1, RACK1, RAD21, RAE1, RALY, RAN, RAVER1, RBM10, RBM15, RBM19, RBM22, RBM26, RBM28, RBM3, RBM34, RBM4, RBM42, RBM7, RBM8A, RBMS1, RCC1, RCC2, RCL1, RDX, RECQL, REXO4, RFC2, RFC4, RFC5, RHOT1, RING1, RMDN3, RNASEH2C, RNGTT, RNPS1, RPF2, RPL15, RPL21, RPL22, RPL35, RPL38, RPL5, RPL7L1, RPP30, RPP38, RPS10, RPS19BP1, RPS24, RPS25, RPS26, RPS27A, RPS27L, RPS9, RRBP1, RRP15, RRP1B, RRP36, RRP7A, RRP8, RRP9, RRS1, RSBN1L, RSU1, RTCA, RTCB, RTRAF, S100A10, S100A6, SAFB, SAMHD1, SAP18, SART1, SCAF8, SDCBP, SDF2, SDF2L1, SDF4, SEC23A, SEC61A1, SELENOH, SEMA3C, SERPINH1, SF3A1, SF3A2, SF3A3, SF3B1, SF3B2, SF3B3, SF3B4, SF3B5, SF3B6, SFXN1, SIRT3, SKIC8, SKP1, SLAIN2, SLBP, SLC16A3, SLC25A1, SLC25A10, SLC25A12, SLC25A6, SLC2A1, SLIRP, SLIT2, SLTM, SLX9, SMAD3, SMARCE1, SMC2, SMNDC1, SMU1, SND1, SNIP1, SNRNP40, SNRPA, SNRPA1, SNRPB2, SNRPC, SNRPD1, SNRPD2, SNRPD3, SNTB2, SNU13, SNW1, SNX24, SON, SOX2, SPARC, SPATS2L, SPCS2, SPCS3, SRFBP1, SRP19, SRP72, SRP9, SRPK1, SRPK2, SRRM1, SRRM2, SRSF1, SRSF11, SRSF3, SRSF4, SRSF5, SRSF6, SRSF8, SRSF9, SSB, SSBP1, SSR1, STAU2, STRAP, STRBP, STT3A, SULT2B1, SUPT16H, SUPT6H, SURF4, SYF2, SYMPK, TAF4, TARDBP, TARS3, TBL1XR1, TBL3, TCAF1, TCOF1, TFAM, TFB1M, TIMM50, TM9SF3, TMCO1, TMEM165, TMEM70, TNS1, TOMM40, TOP1, TP53, TRA2A, TRIM25, TRIM28, TRIO, TRIP12, TRMT112, TRMT1L, TRPT1, TSLIG2, TSLIG3A, TSLIG3B, TSR1, TSSC4, TTC12, TUBB2B, TUBB4A, TXNL1, TXNL4A, TYMS, U2AF2, UBAP2L, UBE3A, UBE3C, UBR4, UBXN1, UHRF2, UPF3B, UQCRH, USP39, UTP14A, UTP18, UTP23, UTP3, UTP4, VARS1, VDAC2, VLDLR, VPS29, WBP11, WDR12, WDR43, WDR45B, WDR5, WDR74, WDR82, XAB2, XPO1, XRCC6, XRN2, YBX3, YTHDF1, YTHDF2, ZC3H15, ZCCHC9, ZDHHC11B, ZFP62, ZFP91, ZGPAT, ZNF207, ZNF277, ZNF346, ZNHIT2
Column: aging-15-205076-s001.xlsx-Unique_proteins-Unnamed_4
Caption: collected for LC-MS/MS analysis. The candidate proteins that interacted with CHPF are shown in **Supplementary Table 1**

Genes (28): PSMA1, PSMA2, PSMA3, PSMA4, PSMA5, PSMA6, PSMA7, PSMB10, PSMB2, PSMB3, PSMB4, PSMB5, PSMB6, PSMB8, PSMB9, PSMC1, PSMC3, PSMC4, PSMC5, PSMC6, PSMD11, PSMD12, PSMD13, PSMD3, PSMD4, PSMD6, PSMD7, PSME4
Column: aging-15-205076-s001.xlsx-Sheet3-GN
Caption: collected for LC-MS/MS analysis. The candidate proteins that interacted with CHPF are shown in **Supplementary Table 1**

Paper: PMC10637790
